Paper: PMC12905132
Source: Rummagene, which extracts columns of genes from supplementary tables. Genes are given as human symbols even where the study used another organism, and not in the table's order.

Column: 41598_2026_Article_36642.nxml-Table_11-Function
Genes (6): ATP5PF F10 F5 F7 F8 F9
